Paper: PMC4633733 (part 1 of 3)
Source: Rummagene, which extracts columns of genes from supplementary tables. Genes are given as human symbols even where the study used another organism, and not in the table's order.

Column: ncomms9489-s3.xlsx-SI_Data_2-Unnamed_7; ncomms9489-s6.xlsx-sheet1-Unnamed_5
Caption: Supplementary Data 2LSC epigenetic signature
Genes (67): HOXA7, SCRN1, HOOK1, H1-0, PTGS2, TRIP6, ALDH2, DEPP1, BLNK, TNS3, MPO, LTBP3, CHRDL1, CPNE8, RBPMS, CD34, BGLAP, LPAR6, EREG, CLIC2, SH3BP5, LTB, EPCAM, FAM24B, RHBDF1, MANSC1, MTARC2, HOXA9, GSTM5, LAMB2, NAP1L3, SNCA, FAAH, RAB34, DDIT4, GUCY1B1, VNN1, HOXA10, MPPED2, EID3, SLC35G2, IL12RB2, DOCK1, ZFP3, MS4A3, ROBO3, ATP6V0A2, LST1, RXFP1, NFIA, CRHBP, HDAC9, CD52, SOCS2, FAM169A, CPNE3, NDFIP1, SLITRK5, MAFF, CBR1, HOXA5, PTGER4, HOXA6, ERMP1, MREG, OSBPL3, REC8

Column: ncomms9489-s2.xlsx-Blast_vs_LSC-Unnamed_6
Caption: Supplementary Data 1DMR lists for the comparisons in Table1
Genes (2242): CPNE3, PRKCD, SPACA7, NLRC5, CD180, CIBAR1, GOLGA3, GCNT2, MYOF, GSAP, FAAP100, BHLHE40, SCRN1, FLI1, TBL1XR1, XXYLT1, WDR81, KCNK6, FERD3L, EDIL3, PCDHAC2, SKIDA1, KIAA1217, PIK3IP1, NOD2, CNKSR3, WIPF1, CYP1A1, PARP8, NDUFAF6, PPFIBP2, EGFL7, KIAA1755, LCN6, PPARGC1A, SCOC, BRME1, LHX8, TTLL10, CA14, DMRTA2, TCEANC2, BGLAP, LIN28B, AOAH, SACK1B, LMO2, SOX18, DAW1, MCU, RIPOR2, ENDOD1, HMGA2, SEZ6, ZFPM1, NKX6-1, CERS2, LAMA4, FDFT1, NDNF, CLIP3, SPHKAP, IQSEC1, CLXN, RAB34, FOXO3, FBXO25, HOXA2, TNPO2, DOK7, KIF26B, DHRS3, LDLRAP1, HTR2C, DRD2, PRR12, LMO7, MRPL16, DMRT3, ZEB2, MSI2, NETO1, TRIP6, JARID2, ACSS2, OTX1, ARRDC2, SSH1, CACNA2D4, NKX2-2, CRISPLD2, CFD, MTFR2, ZBTB7A, DUSP1, IMPACT, ENTPD6, ILDR1, PCDH10, RASSF9, CDIN1, TP53INP1, LAMB2, ICE2, PRKDC, BHMT2, ZDHHC13, KIF19, THAP4, ZWINT, GNMT, NR4A2, STMN1, ETNK2, MADCAM1, OR12D3, OSBPL5, DKK4, PLEKHG6, HAS2, CCDC3, CLDN15, TRIM71, GIMAP7, INPP5A, GYG1, NKD2, FKBP4, NIN, TTC24, SLC35F3, GIPR, HOXC11, EXT1, CYP26B1, MALL, FAM221A, HFE, RYR2, MANSC1, LRG1, TBC1D14, H1-0, ST6GAL2, PPP2R5A, BLK, GET4, SH3TC2, UVSSA, ABCC4, AHNAK, ZNF236, THRA, IDE, IRX4, FOXN3, ELFN1, GREM2, MXD3, CBS, PKLR, ZNF292, CD80, SIX2, KNDC1, ANKH, TMEM200C, C1QTNF7, NRXN2, ATXN1, RRAGC, FAM110A, LHFPL6, NFIB, EPHX3, C11orf58, NHLH1, GRM1, ALOX12, SCRT2, NLRP3, PAGR1, STARD8, BAHCC1, DMBX1, FXYD4, ELAVL4, NKAIN3, CAVIN2, PRRT1, OSBPL10, RUNX2, ZNF300, ZFP2, TTC13, PAK1, ZFPL1, GPHN, FAR2, FAM171A2, SHOX2, HYDIN, NOX3, MX1, CELSR1, CAP1, WNT9A, CAV1, ASPDH, SLC6A3, ZNF365, CLHC1, NT5DC1, KDM5B, HLA-DQA1, CTNNA2, METTL9, H2BC18, HLA-B, FEM1B, PDX1, TRPC5, KIRREL3, FANCA, VAX2, ZBTB38, CLIP2, RABGAP1L, DDX11, HLA-G, LEP, GPR37, IRX5, NHLH2, ARMC9, PDK4, ZNF225, DUSP7, RXFP1, CARMIL1, TP53I3, PPP1R13L, HOXA6, GJA3, SP8, PSEN2, RXFP3, BICC1, CHD9, TBPL2, RASSF4, SFSWAP, COMTD1, SFTPB, SRRM4, NFKBIA, COL22A1, ADAMTS8, MEST, PRXL2C, SIGIRR, ST18, CCNC, TBXA2R, DIS3L2, IFT70A, DSCAML1, MESP2, HOXB6, PTPRN, SCNN1G, TACSTD2, SEC16B, ZNF354C, TAFA4, WNT5A, RNH1, LAMP5, NRIP2, WDFY3, MYLK, PCDHB11, GRAMD2A, SCAND3, DGKZ, THUMPD2, TET1, KDM1B, FLRT2, PAX1, GAL3ST3, INSIG1, ADAM15, NBPF4, KIAA0930, UNC79, TBX4, H2AC25, OSCP1, EDN1, KBTBD12, SNX31, ADAP1, TBX18, PDZRN4, GJA1, KCTD1, PCSK1, ZNF267, ASCC2, TRAF3, FHL2, TESPA1, SYMPK, HLA-DRB1, AVPR1A, SLC41A1, PCDHGA7, FAT1, MRPS25, FOXI2, VAMP3, GNA12, M1AP, EFCAB11, IRS4, SAMD9, INSM1, BUB3, DIXDC1, DCHS1, ARL5C, NTNG2, ZNF75D, DMRT1, FAM241A, KRT72, GNG12, MLIP, C10orf95, EPHB2, HERC5, DIP2C, CCDC25, RREB1, ZNF644, SC5D, SHC2, TDP2, TP73, PTGS2, DBX1, LOXL2, ALKBH5, CES1, KLHL21, USP46, LGALS8, ITPKB, HOXB5, ITSN2, HOXA9, CELF4, LAMB1, CLEC9A, NGDN, TRPS1, RIOK3, COL5A1, ERI1, KLF6, UBL3, ZNF502, GSC2, PLA2R1, RMDN2, MGAT1, ARL9, KCNK10, H2BC26, OSR2, AKAP6, XIRP1, EPOP, HTR1A, JAKMIP1, KHDRBS1, LST1, CD6, MARVELD2, GRIK3, HPSE2, CPED1, ZBTB10, LAMC2, SEMA6A, NKX2-8, GDF7, APOL6, SOX7, NKX2-3, USP29, DCLK2, SGIP1, PGM1, HOMER1, SAMD12, RAD51B, FNBP1, FEZF1, CARS1, NINL, PCGF3, BMP4, LSM7, PLCB4, SH3BP5, FBLN5, ASCL1, EBPL, BCL2L10, FOS, HECW1, FEM1A, G6PC2, PMP22, CHRM2, BMP3, SUMF2, SRGAP3, DLEU7, PDE7B, COL9A3, FOXD1, TRAPPC11, NKAPL, EVX1, ABCA1, LASP1, THBS3, NCOA1, ZNF664, RARG, ITGB7, GRK7, SERTAD2, KMT5A, PRKCQ, CCN2, DHCR7, ZNF471, ATP11B, DAB1, SNX29, KIF6, PAX2, JAML, SALL3, CLCN4, CSMD1, IFI44L, KRABD3, TINAGL1, MTX3, KIAA0586, DZANK1, GAD1, RHOBTB1, DLX5, FAM241B, SLC19A1, KLF11, FXN, LGSN, FUOM, CASZ1, TAP2, KLF15, NSUN7, CRIM1, PI16, LPAR6, KCNJ15, TMEM121, HSF5, CDKN1B, PRAC1, CSRP1, RIPPLY3, SMCO4, PPP3CA, PMPCB, ATP13A3, ZNF311, SLC1A4, AMZ1, CALCOCO1, RYBP, NCK1, GCFC2, MYLK4, BOC, RNF19A, HOXB9, CHRDL1, IL18, DUSP6, MCC, FRG2, LCE3A, CPE, DYNC2I1, PDE4C, MTCH2, H2AC13, SUV39H1, KCNA4, ETV1, ST8SIA3, NKAIN2, ISM1, SLC23A2, IFT122, MAFF, MCM3, TNR, AXIN1, KCNJ16, ACTR3B, ENTPD1, SOX8, DRAM1, PSORS1C2, SPRTN, MYBL1, SLC45A1, CLEC2A, ZC3HAV1, RFC5, GLDN, ALX3, ID4, FZD6, ARG2, RIC8B, DGLUCY, SNAP91, GRIA1, VWDE, SGCZ, SYNPO2, COMMD3, CARM1, GRIN2A, HOXA5, TLX3, TMEM154, TTC21B, LIPA, MLPH, ARHGEF12, RALGAPA2, SIX3, MN1, SLC32A1, CD83, MPZL2, CERK, PRICKLE1, SPAG6, TCF7L2, SPRING1, PIAS4, C1orf53, FN3K, CTNND2, HMOX2, PDE6D, NRG2, COL23A1, WRAP73, FADD, SHROOM2, FIGNL2, IL1RAPL1, WNT6, WBP1L, NDFIP1, PCDH18, ARHGAP18, NEK6, DLX6, SLC45A4, AGO2, P2RX2, ZNF337, THRB, NPM2, RAB4A, UBC, CHSY3, EMILIN1, FGF12, SYBU, HDAC4, PODXL, SUCLA2, CCDC57, SYNPO2L, LRRFIP1, CLIC2, TNK1, DGUOK, MPPED2, PNMA1, DBX2, LTB, ASPG, CYP26C1, L3MBTL4, GATM, HTRA4, IFFO2, TMEM72, MAFG, NR1D2, ZNF273, MECOM, F3, GDNF, BLVRA, WNK1, FUZ, AHRR, PIK3R1, EFNB1, KAZALD1, HOXC9, STK32C, PTH2, TGFBR2, AGPAT4, PKD1L1, PRICKLE4, PI4K2A, REC8, MAP3K5, LURAP1, LDOC1, WEE1, RETREG1, CHRND, HOXA7, CNTNAP5, PCDHGA3, BCAT1, NEO1, PRKG2, EREG, UBD, JAKMIP2, ZBTB4, TBC1D9, PTPRF, TMEM91, SLC25A37, TFAP2A, MEIS2, COMMD7, RABL6, DNM3, ZNF608, BUD13, MYO18A, BCL3, C1orf216, TMTC3, DDIT4, HAPSTR1, OSBPL1A, SSTR4, DOK1, AOC2, APOBEC1, PPEF1, IL17RD, MAEA, RAB11FIP1, AMT, C17orf100, ACAP1, HPCAL1, OTOS, SLITRK1, PRPSAP1, FARS2, RHBDF1, ALPL, LIPC, SYN3, CPQ, CIBAR2, FASLG, CYP2S1, LMO4, CPNE8, KIAA1210, ALCAM, LMNB2, SEC63, SYNGAP1, C1QTNF12, KLF13, SH3TC1, KCNA5, RABAC1, GDF11, ANGPT2, ERBB2, TLR5, MEI1, CRB2, YPEL4, TJP1, ANXA2R, SLC2A11, MTNR1A, RBKS, ZNF541, ADPRHL1, CSGALNACT1, EGR2, PPP1R3B, LDHD, ARHGAP25, RFT1, THSD7A, PKDCC, WASHC2A, FHL3, CLDN23, SPATS2, VARS2, NRIP1, ABLIM3, SLC49A4, PSME3, RPS6KA2, METAP1D, HLA-F, YIF1B, H2BC14, CLN8, WWOX, IL1RAPL2, GNB1, PDE10A, CILP2, UNCX, ABR, MAPK7, CBR1, PLEC, COQ8B, PEX5, BOP1, SLC8A2, TTC23, YIPF5, ARID4B, ST6GALNAC6, ZNF425, CAMKMT, ENTPD2, SYN2, LRRC43, CRHBP, NR5A2, LRMDA, GLI2, TOP1MT, ADCY6, ZNF596, RCN1, HOXC13, CTF1, RAET1E, MACROD2, PJA2, ATF7, GTSF1, NCK2, MACC1, RTKN, ZNF793, CACNA1E, DES, SOCS3, HOXA10, UQCC6, TRIO, PCDHA11, ARIH1, GPC6, INHBA, CAPG, SLC9A3, CD81, SRGAP2, INSYN2A, NPAS4, PLXNA4, AHR, DDX1, NFE2L3, TPH2, IBTK, OXR1, TELO2, FOXD3, PRICKLE2, TTC14, FTH1, DPP6, ZNF783, ZNRF1, PWWP2B, HIF3A, SCNN1A, SCG2, PRDM1, ZNF136, HSPA4, ARID1B, SPAG1, SNRPF, DBNDD2, IFNLR1, PTPRN2, TIAM2, AHDC1, GSX2, FNDC3A, WAPL, RIN2, CAMK2D, RAI1, IRF6, TBX2, MTRR, VSTM2B, ZBTB16, GRAMD1A, GRIN2C, ABCA5, HS3ST4, MEF2C, CPEB2, NOS2, SFMBT2, OSTM1, RFTN1, CFL2, ZIC4, MAB21L3, SLC6A9, ZNF229, PRRX1, HOOK1, MUSTN1, NSG2, BARHL2, AMER3, BCL11B, PARD3, MSX1, SIM1, SOX3, SLC5A1, SLC11A1, STARD4, CDKN1C, MED24, ABLIM1, SCRT1, ZIC1, EIPR1, CMTM2, CCDC71, TMEM151A, SPON2, KCNG1, PDLIM5, SRD5A2, RBPMS, MEAK7, NOTO, PCDHA10, RAB7A, HEXIM1, PROX1, TBCA, FURIN, RFX4, IRS2, NMU, PCDHA12, PAX6, AXIN2, RSPH9, NCAM1, TOGARAM2, SNX18, OR1F1, DDAH2, ADO, GAS7, ROBO3, PDIA5, SH2B2, SP5, FBXO39, NCF2, RNF166, GLG1, WIPI2, ITGA9, RAP2B, H2BC13, HLA-DRA, SLC26A5, CMTM7, PSTPIP2, GRID1, SEC31B, ESD, CHID1, DUSP29, KHNYN, PCDHB16, HDAC11, EVI5L, FBRSL1, PTX4, NHERF2, GFPT2, TP53I11, SORCS1, PAH, GABBR1, FARSA, TRIM27, PRPF39, PARP6, CRACR2B, GULP1, C1QL4, RGMA, SST, PAX3, MGST2, BCL11A, PALLD, ADAR, TSPAN4, LHX9, BTG2, ICAM1, ACTR3C, PLEKHG4B, DCP1B, YWHAQ, NEFM, HMSD, KCNC1, ZBTB47, TFAP2B, ZNF334, PKD2L2, PCDHA6, TRIOBP, MAP7, KL, FZD10, RECQL4, SIAH3, MYH9, COL19A1, KLF16, OPA1, PRTFDC1, ZFP28, MLNR, HAUS2, NPRL3, UNC80, NPTN, HLA-DPA1, KIFC1, SPTBN1, BACH2, KIAA0319, EPB41, IRF2BPL, EBF3, FRMD4A, SOS1, ESR1, CHST12, CHRM3, MICU1, EPCAM, ADGRA2, SLCO4C1, KCNT1, TBX3, FABP4, ELMO3, RGS22, SIGLECL1, PRR16, SPEG, BEND4, SCUBE3, MANEAL, ALDH2, ZNF879, NSUN5, RTN4RL1, SERPINB9, SLC12A5, ACBD4, RNF13, PPP1R16A, BCL9, EEIG2, SLC2A14, CRTC3, DYNLL1, ADCY1, ART3, PCCA, HAPLN2, MAST4, S1PR3, LHPP, POU3F4, SLC39A14, TSC22D1, DTWD1, ARFGAP3, FEM1C, UTP11, FHL1, DMC1, ERG, PDE4DIP, GPR25, GCK, RTP5, ADAMTS9, BTBD9, SLC25A24, LEPR, CADM3, UST, FAM163A, NUDT12, DLX4, RTN4, SLC1A3, MPO, TRIM45, TSHZ3, CCDC7, PREP, FNBP1L, LIF, HSD17B8, MEGF10, PLD3, CATSPERT, ESRP2, ZNF732, ZNF620, LANCL2, XYLT1, CACNA2D3, UGGT2, ANXA6, SORCS3, AEBP2, MIA2, COL21A1, DYNC1I1, H1-1, RTL8B, KCNV1, ASIC4, NRXN1, USP24, NPTX1, SDR42E1, PXDN, CITED1, LHX5, SFXN2, SELENOK, ID2, CA10, SLC2A3, PRDX1, HOXD12, SORT1, AIG1, SIRPA, MPIG6B, ANGPTL5, C6orf132, IDH3B, THAP10, PRSS16, TLE4, RUFY1, IRF2BP1, FAM13A, NFIX, WFDC2, COL25A1, PFKFB3, NPR1, DIRAS3, BCOR, GALM, SYT9, FOXK2, MTIF2, DDHD1, TULP1, CALCB, HOXA13, IQGAP2, NKX2-5, CCDC9B, HSF2, C4BPB, PDE4D, THADA, SSBP3, BTNL9, BGN, ANKRD13B, MFSD2B, PLXND1, TMEM125, CX3CR1, NXNL2, CCDC170, AP3B1, HLA-DRB5, SLC27A1, TAF4, COL4A1, DNAJC6, MSC, HLA-E, IGF2, SLC47A1, ARMH1, HOATZ, TMEM18, MICAL3, C1orf35, PACSIN1, TLCD5, IRX6, DUSP16, ANKRD33, TPO, CDC50B, CD63, MCHR2, FTO, RAB36, TRIP13, RGS9, CCDC61, TMEM121B, SLC66A1, STRN3, PPIL1, FAM20C, GYPE, LIMS1, AQP1, RALA, SIX6, BLCAP, PTK2, NRN1, ALX4, CYP51A1, VILL, TAF1B, LUZP4, NBPF3, DRC1, ZC3H12A, ATP1A1, TTLL3, SNCA, CAMKK2, ARID5B, VWA3B, HLA-DQA2, CLDN10, MCPH1, KCNAB3, OXGR1, ESRRG, GP9, TSGA13, CCDC88C, HOXC10, HS6ST1, TNFRSF19, UBR4, FN1, GUCY2D, MON1A, SPRED2, ASB7, SLC35H1, GPR27, FCGR2A, NAPG, CEBPB, PPP1R27, FOXA1, SPATA3, TCEAL7, TRIM40, FAM169A, CDK18, LY6G5C, CAPN2, MRPL28, DGKE, AGBL4, CDC42EP3, ACOXL, CNPY1, SERPING1, RNF175, SPATA6, TBX20, OR13G1, HHEX, MSX2, NXN, ZNF835, GPSM3, SULT1C4, EBF2, VMP1, ZNF493, LRP1, FREM2, PITX2, LIMD1, RXRB, EYA4, ADAMTS18, SLC34A2, IL12RB2, SPAG17, MKNK2, SOST, SLFN13, PNOC, PHAF1, EPHX2, VAMP2, C1RL, RPH3AL, CLK4, SUN2, SLITRK5, PLD1, OLFM4, TNXB, ZNF676, INF2, SCUBE1, SLC49A3, HSBP1, FAAH, MAP1B, TMEM33, KREMEN1, CFAP299, C6orf89, OR52A1, FIS1, ATF3, SLC25A42, LRRC4C, CHLSN, SLC22A23, MAL2, BORCS5, RIT1, NCOR2, LRAT, NRCAM, CXCL12, PDLIM4, EPSTI1, CNTN1, SH3GL3, KDM2B, PTGFRN, TEP1, APBA2, PCBP1, ZNF251, CPS1, FAXDC2, DNALI1, POU4F1, RBM33, KLHL23, ZEB1, WT1, CRYL1, JAM3, AOPEP, ZNF12, ZNF777, DPYSL3, BASP1, INO80C, TUBB1, RPP21, NCAM2, LAMA2, ILDR2, TANC1, SRPX, RASA3, CD248, TBX5, GBX2, ALAS1, SLC20A2, LANCL1, LARP1B, HJV, SRSF9, NADK2, NEK2, DSG2, CSMD3, RGS20, EBF1, EVC2, PPM1A, FUCA1, SHH, SNX21, BCAS3, OTULINL, SLC35G2, ANKRD34C, EBF4, NPHS2, LRCH1, LAMA1, CADM2, APLP1, PICALM, SLITRK3, SPRY2, RNF39, RHPN1, SALL1, FOXQ1, BHMT, PIEZO2, GCC1, OTX2, F2RL1, SDAD1, TCTN2, SMG5, TES, VWA3A, ANO1, ZNF568, PRH1, TTC9B, ANOS1, KLHL14, LZTS2, XPNPEP1, IQGAP3, RERE, TGFBI, TDRD5, TSHR, CD36, PCDHGB4, PNKD, CENPA, STUM, GP6, NRP1, PGRMC2, TNS3, TRAM2, CXCL1, NIPAL4, AFG2A, ZNF135, CASKIN1, IL17RC, LCOR, ADGRL2, CFAP418, ZIC2, MTFMT, SLIT3, CCSER2, CACNB2, PRAP1, TBCB, A2ML1, DLGAP1, STXBP1, GALR1, CLU, POU2AF2, LTBP3, KSR1, SLIT2, CNOT9, LTBP1, CDC14B, IRX1, GALNT5, PIWIL1, PLCL2, FLOT1, RPTOR, CSF2RB, FAM124B, TUSC3, CDX1, TATDN3, RSPO4, STAG3, SLC24A4, SPMIP2, GUCY1A1, GAB2, BUD31, SLC12A7, MRPL33, FILIP1L, FABP2, EHD4, C16orf89, SHISA9, KIAA0513, MNX1, NDUFC2, TTLL4, ZNF625, ZNF667, ALPK3, RIMKLB, FRG1, TBC1D15, B3GNT7, MYH10, SLC5A7, RBFOX1, LRP6, MYL5, SOCS2, RIPK4, CSNK1E, ZFP3, NKX3-2, HLX, MED12L, HIPK2, HOXD3, LYN, ANKRD45, IFTAP, ADAMTS20, HSPB6, TBX15, HTR1F, NOTCH1, CHST8, CD164L2, B3GLCT, INPP4B, MAP7D2, CABLES1, INSIG2, SH3BP4, PRDM8, CHRNA4, NID1, KDR, TMEM17, SAMD11, OPRD1, LDHAL6A, DAPK1, CAVIN1, SOCS6, NPAS3, HNRNPU, APH1B, BMP8B, EFNB2, VIPR2, ST6GAL1, ZNF184, FAM9A, RHOBTB2, FANCL, TBCD, GPR149, HS3ST3B1, GPX5, TMEM132C, GAS1, RPL17, SUPT20HL2, TIGD3, OLIG2, GSTM5, BCAN, LHX6, ANGPT1, RMI1, LAD1, DENND5B, FGD5, CAMTA1, ZBTB46, CRB3, HOXD10, EPAS1, RHOU, HELT, FOXJ3, MME, PON3, MGMT, ICA1, PLAG1, EP400, GNPTAB, SMPDL3A, BMI1, DHDDS, CLMN, KCNH2, CACNA1A, SLC6A20, NRG4, RIMBP2, NIPA1, FBXW7, ZNF423, TERT, SNRPN, KCNJ12, PRKCZ, IL20RB, ANO10, PELI2, POU3F3, BOLL, HS3ST5, OBI1, DTWD2, GNAO1, TSPAN9, TENT4B, COLEC11, CHD5, ZNF875, MGRN1, GABRG1, COL18A1, SMAD3, IRX2, TMEM174, IGF1R, TACC2, BICRA, GOLGA8B, PRKAR1B, DEUP1, POC5, TOMM20, CD53, MORF4L1, CD52, VENTX, GRIA4, DRD4, PHLDA1, GRHL3, OSBP, ARTN, OXT, CCDC69, UCN, HK2, BLOC1S1, PLEKHB1, PPM1B, IFITM3, ZNF462, LOXL1, MARCKS, LPP, LYPD6, PEG10, SORCS2, ANO4, RNF145, UFC1, TMEM25, PRR15, TSPYL2, COL6A1, N4BP1, DSC3, TMEM135, CRMP1, RALGDS, HELB, DEXI, KIAA1614, SHE, NAP1L3, LDLR, OSR1, LBX2, MTHFR, PPP1R12A, ZYX, ZNF551, EMCN, PCSK6, ZDHHC20, STAMBPL1, DEFB104A, GSC, PLK5, MAX, NECTIN3, NFIA, BRAF, SLITRK2, ADAMTSL3, GSE1, BAX, ITM2B, GPAT4, KIF5B, NXPH1, PHACTR3, SERPINE3, ADORA2B, TMEM255A, CCDC60, ZNF287, MACROD1, CCDC146, PACRG, GSDMD, RPH3A, DNAL1, HIC1, KLRG1, ZNF860, MKRN3, MAGEB18, TBC1D31, CD300LF, OSTN, BRINP3, SULF1, PLIN5, SP3, ACADM, SIM2, PROZ, GTF2IRD1, TCAF1, HMX3, PTGFR, CACNG8, KLF4, GCM2, TG, OPA3, HPS3, LMX1A, KIF26A, NKX6-2, ATP6V1H, PSKH2, ZFPM2, ZSCAN25, NIT2, CACNA2D2, CHL1, ZNF385A, OLR1, NNAT, CPNE2, TMSB4Y, MAOA, MBNL2, GLT1D1, OR2B6, TMEM140, YTHDF2, SHC1, SGCD, MORN4, FGF14, C1QTNF3, PHOX2B, GPRASP3, IZUMO1, CGAS, HAND2, HAL, TRIM35, ECHDC3, SAMM50, FBXO31, TM4SF20, LHX1, SLC6A11, CYP7B1, GPATCH8, SLC16A3, EVX2, SGCE, ADARB2, ARHGEF3, MREG, FAM76B, TSBP1, RADIL, ATP6V0A1, WIPF3, TBR1, RXRA, VAMP5, SLC44A2, ANKRD44, FLT1, VNN1, DOCK1, CFTR, INO80D, MAML2, SLC27A2, MOSMO, ZNF483, SCHIP1, OR10AD1, SPATA18, BARX1, PRDM6, PABPC3, DLGAP3, GATA3, GANC, CFAP52, VPS54, DMTN, CHAD, TENM4, OLIG3, PARVA, KCTD12, OTP, SLC38A11, ZNF677, CD302, NAB2, ADAMTS12, ZDHHC17, WDR1, KRT8, ZG16, APBB1, TM4SF19, STK25, HEBP2, RBPJ, NTHL1, PITX1, TCF15, DEFB1, PKDREJ, NDC1, MLLT3, CFAP20DC, OSBPL3, UNC5D, HIF1AN, MKI67, JAGN1, TSN, KIF13B, LRFN2, GSX1, TCEA3, GBE1, RNF135, MBOAT2, TSPAN17, CTDSP2, ICAM5, GUCY1B1, FLNB, FCRL3, SLC24A2, KBTBD11, TFAP2D, AMN, HAND1, HDAC9, GASK1B, MGAT5, CRADD, LPXN, CETN3, DIO3, TAFA2, GPX6, CYRIA, CHD1L, ERBB4, TTN, BLNK, PPP2R5C, NACC2, GJD2, ADH1B, SLC7A3, CAVIN3, MYPN, TECPR1, MAD1L1, ZNF629, LPA, HOXD1, DNAH10, CALCR, SERPINE2, HACD1, DAG1, SQLE, KLB, NOG, ZFP57, LBX1, CSNK1G3, NFIC, WDR91, TRPM2, NKAP, CCDC85C, RGL3, MEF2B, HLA-DMA, ADM5, CLDN6, TTBK1, ZNF239, SPON1, SKAP2, CDH2, SLC38A4, CCNT1, ASPH, COL14A1, IGSF21, CYSLTR2, DLX2, DMRT2, ZNF544, PCDHB7, GPR88, PIPOX, SOX14, HOXC5, FOXB2, ARID3A, NKX2-6, BOLA3, PRDM13, STAC3, EHBP1L1, RPS6KA1, CCDC150, ARHGAP12, C2, TGFBR3, CITED2, MYO1C, VPS52, SPMIP4, KDM2A, PRKAG2, GPANK1, NR2E1, PPA2, QTMAN, GLDC, PLEKHO2, EVA1B, OCA2, KIZ, DOCK10, KLHL3, GLCE, KCNJ8, SHISA2, SLC16A1, LAMA5, VEPH1, TIFAB, HMGB3, CR1L, TK2, SLC25A30, AJUBA, MTUS2, OR2T33, RGS10, DNAJC2, H2AC14, MSRB3, RAB11FIP3, PYCARD, FEZF2, ABO, ARHGEF10, LY86, SLC5A8, HOXB2, ZNF516, CCDC81, PKD1, COL11A2, RBFOX3, KCMF1, FAM222B, PCDHB14, SLCO5A1, TRAK1, TAL1, CDK17, SYT12, THAP11, ACP3, ZNF814, CDX2, TTLL1, SLC27A3, RAP1GAP2, MUC4, PGAM5, DCAF4L1, THEM4, ARAP3, HOXC4, PTGER4, OXTR, ATP5MC2, HELZ, NOM1, TNFSF18, TCEAL5, METTL21A, TRERF1, MCRIP2, CCNA1, DNAI3, STC1, SSBP4, DCC, CLEC11A, LRRC2, SOX17, CCND1, KATNAL2, SUSD3, ZFAT, RAB5C, EN2, ZNF418, PGLYRP1, TFAP2E, PPP1CC, SETD1B, FBXL18, GCLC, UQCRC1, PTPRQ, RARA, COCH, NPHP4, NT5DC2, SNUPN, ZNF678, EFNA4, IHO1, KIF3C, RASEF, RBM20, MS4A3, TMEFF2, JOSD1, CPLANE2, SP9, TSLIG3B, JSRP1, EMX2, TP53BP2, MBD1, AGK, SYT13, TRPC6, CACNA1C, ZNF454, BAMBI, MINAR1, TACR2, ASTL, VSX1, C1R, CPEB1, CCER1, VAX1, XKRX, RPS9, OTUD1, LSM12, ZIC5, CREBBP, TRIM47, SLC12A6, IQSEC2, HOXD8, GPT2, NCOA4, UBE2V2, KCNH7, CAV2, CIDEA, PNMA2, TNFSF11, COMMD6, CACNG4, ADCYAP1, NT5C1A, MTARC2, ACTG1, HSD17B7, HLA-A, KCNJ5, MARVELD3, CAB39L, KLHL8, KLHL6, NUCLEOLIN, MAP4K3, TXNRD1, SCIN, INPP4A, PTGR1, ANKMY1, TPM4, TAS1R1, MEN1, GLYATL1, ITPRIPL2, BMERB1, HADHB, ALLC, CCDC171, PELO, SCN8A, RGS14, TANK, CRIP2, TTC7B, TTLL11, POM121L2, PRDM16, ZNF154, CD274, GNPNAT1, CNN3, ERMP1, OTUB1, SNX10, ANXA11, FSIP1, ST3GAL1, PPP2R2B, AP5Z1, MAT2B, SYNJ2, RIMS3, GLI3, CHKA, CD34, AFAP1L2, RAPGEFL1, CDKN3, GIT1, NEDD1, L1TD1, BRD1, OSBPL6, DNPEP, DNASE2B, PXDC1, MYORG, EEF2K, CNGB1, ADCK2, HOXC6, CD247, HLA-DQB1, SDHAF1, RGS7BP, ARX, ZSCAN1, ONECUT2, COL12A1, ATP6AP1, VPS13B, HDGFL1, EN1, ZFAND2A, ALG10, JCAD, UNC5C, SOX1, LRPAP1, NPRL2, PRPSAP2, SYT7, FGF17, TRIM24, ALKAL2, BCR, CREB1, TMEM240, MAFB, AQP11, MTMR7, ITGA6, CD84, DPPA4, PTPRE, NR2F2, LIMCH1, DPP10, BRINP2, ALDH1L2, FBXW8, UCKL1, ABCG1, RALB, MID2, ARB2A, PBX1, TAC4, GRIK2, PCDHA13, CRIP3, ASCL4, ARHGAP22, ADAMTS17, ISL2, CELF2, C12orf42, TTC23L, PDC, KRR1, PLEK2, KASH5, ADAMTS15, HMX2, FLT3, SORBS3, MEIS1, TIPE1, CCDC28A, HOXD9, LTA, PATJ, PPP1R18, QTGAL, CCDC154, MACROH2A1, ZNF703, GNB5, MSRB2, TNFSF8, POLD2, TNMD, GRINA, C4orf51, DDR1, TAC1, PDE1A, TNRC6C, CFAP95, BCL2L11

Column: ncomms9489-s2.xlsx-HSCvsMPP-Gene
Caption: Supplementary Data 1DMR lists for the comparisons in Table1
Genes (12): ARID3A, IL3, TSPY4, CDK6, GSE1, VKORC1L1, TSPY2, ZFPM1, HOXB3, UBASH3A, ART4, ZFY

Column: ncomms9489-s2.xlsx-HSCvsL-MPP-Gene
Caption: Supplementary Data 1DMR lists for the comparisons in Table1
Genes (238): NT5M, MCU, SHROOM3, TRIO, POLE, LRMDA, ZNRF1, KIF13A, BRD1, FYN, HMHB1, PABIR3, ST6GALNAC3, PHLPP1, SNED1, GSAP, USP24, SLC12A7, GATA2, RXRA, NAA16, LGMN, XDH, LINGO3, TBC1D22A, CAMK1D, MSS51, JCAD, FBXL6, CAPN3, PRDM16, IL33R, RERE, CUX1, HLA-DMB, FOXB1, MCF2L, TSHR, YIF1A, ABTB3, ZSCAN16, DAB2, ICAM2, SLFN12L, RUNX3, TGFBR1, PRSS58, HOXB5, ARID3A, TSBP1, TNS3, MTX2, SSH1, NUP210, NUP160, HS3ST3B1, LSM3, CHSY1, PTCRA, PRKCB, DDX17, TLE3, ARNT2, GNG4, ZFAND3, RGS1, PFKP, DNASE1L3, ZFYVE28, SUGCT, BCKDHB, TEAD2, IRF8, MPHOSPH9, ITIH1, SFSWAP, PTPRN2, P2RY14, MKRN1, PFKFB3, CREM, EPHB3, GSE1, GPRC5C, BCAR3, CD44, CD177, AZU1, ADARB1, LRIG1, SLC38A2, AAK1, IER5, MS4A3, IL6ST, PRPF39, BANP, ACKR1, LMO4, MREG, MEIS1, BCOR, FBRSL1, GALNT6, CACNA1C, FAM53B, DOCK5, RUNX2, PRKCQ, TRPM2, RARRES1, DIAPH3, SPOCK2, FAT3, ADCY7, SOCS7, GASK1B, CD7, HMGA2, CAST, CDH23, FASLG, EDEM1, NAGK, JAZF1, RBM38, CCDC85C, CTDP1, CDC5L, TPM4, SHISAL2A, EFNA5, CAPZB, BGLAP, TESC, FAM114A1, PIK3R1, ABHD12B, EVL, RNF157, DOCK9, FXYD2, RBMS1, STK16, MARVELD1, BIN3, LIME1, HLF, CCL3, CCR6, CDKN1A, VGLL4, ZNFX1, SBNO2, CALHM1, HIVEP3, BCL2L11, EEA1, ZEB2, INTS1, NOTCH4, CCDC88B, MYB, CDK6, AHRR, RPTOR, IL10, RPS6KA2, HPS6, SATB1, WDR59, ZBTB7B, SMAD6, CHRNA6, LARP4B, PTPN6, NOX3, SMYD1, C1orf21, FBLN2, CABLES1, LRRC8D, COL5A1, XRCC3, CTBP1, PTPRQ, AVP, XXYLT1, DNTT, GRAMD2B, AGPAT2, COL23A1, GPR88, XPO7, MAN1A1, ZSCAN30, BEND7, INPP5A, GOLGA3, RIN2, GLCE, PTGR3, SCAF8, GNA12, IGLL1, INPP5F, TLR9, ZFYVE21, LILRA4, LPIN1, RELT, FOXO1, ARHGAP26, ARHGEF10, ZNF688, HOXB4, IFRD1, HOXB3, AMOTL2, STARD3, WHAMM, PLEKHA7, PDZK1IP1, ANKRD13A, VWF, IKBKB, CTTN, METTL24, MKI67, HAL, CSRP3, TPCN2, MED12L, CBFA2T3, MPO, CDC16, EPDR1, RGCC

Column: ncomms9489-s2.xlsx-HSCvsGMP-Gene
Caption: Supplementary Data 1DMR lists for the comparisons in Table1
Genes (1087): EBF3, INTS1, SFT2D3, CREM, PIK3CD, BPGM, TRIM31, PRKD3, COMMD6, THEMIS2, FBLN2, PKM, C1orf53, CAVIN1, CFD, GNE, CAMK1D, KCNMA1, NADSYN1, RNF157, CPEB4, HOXB4, CDC14A, ANK2, DRC10, HLA-DQA2, SLC43A1, ARHGAP27, MOB3A, CEP83, SPP1, HHLA2, IL10, RPN1, LTBP1, ICAM2, REV3L, SPATA31G1, PLD1, MARK3, HCAR3, RPS4X, EPHB3, TOLLIP, CATIP, MIPEP, MED13L, SPACA9, LPCAT1, CLINT1, STOML1, DPH5, MAML3, ARAP1, VHL, EFNA4, PITRM1, MTIF3, AGTR1, P2RY14, CD7, LPP, PDZD2, IRF2BP2, DAAM1, SPTBN1, PIEZO1, ACTN4, MFSD1, BRWD1, LY86, SERINC2, RNASE2, KATNB1, PRG2, PHLDA1, CD5L, WIPI2, LHFPL2, AKR1C2, TMEM109, MYO5C, INPP5A, SPATA3, C4orf36, ARNT2, GRAMD2B, MICAL2, SPRED2, ZNF280D, ACACA, CABLES1, FCAR, DAB2IP, TNFRSF10B, BTLA, USP24, NCAPG2, CYRIA, LPAR4, S100A9, SPTSSA, CYFIP1, FOXK1, PRMT1, GLB1, MFSD2A, FKBP5, PPP1R3B, LOXL2, FOXB1, SFSWAP, BLK, PRKCB, ELANE, LYPLAL1, ZBTB12, KIF13B, KLF13, SWAP70, EEPD1, PDIA6, DNAAF10, GPR88, CBX4, GYPC, NAGK, NRXN2, SCHIP1, FEZ2, MPEG1, IL33R, APOL3, PPP1CB, GSTA4, ANKRD33B, GPAM, EDEM1, EGFL7, FYB1, HAL, NOTCH4, PRTFDC1, TBC1D14, MKNK1, RBMS3, ADAP1, DUSP22, FCER1A, LILRA4, PRTN3, ST13, CDH1, HIVEP3, DUSP10, NCK2, MNAT1, AGXT, CD38, IQCE, SLC2A6, SSH1, FOXO1, FCER1G, LCE3A, ZDHHC7, LMF1, TGFBR1, TNFSF14, IRAK3, EVL, IL31RA, CFAP74, TLR9, ATP11A, FAM20C, PCNX1, NUFIP1, GSE1, PRCD, AFF3, PNOC, TRIM27, ZNF414, RGCC, GATA2, NAMPT, EZR, OMG, BLNK, ITGA3, SNX18, IGSF6, PTPRN2, HLA-E, ZFYVE28, WIPI1, PTPRJ, LLGL2, CDYL, CAPZB, RGS9BP, NECTIN4, C1orf21, CCNA1, ARIH2, RHCE, METTL22, PAG1, MPRIP, RUNX1, ITGAE, GDI2, PANX1, CEBPE, BEND7, GZMB, MYBPH, RPH3AL, EEFSEC, TMEM169, LGMN, EIF3H, HGF, ABTB2, MYH10, FCAMR, SPOCK2, ALDH2, DNAAF5, BCKDHB, C19orf38, AVIL, DHRS3, ERCC3, IL17RA, KDM2B, NDUFS6, PXDC1, TNFAIP3, KLF6, MFSD12, HPSE, PABIR3, SOCS1, SYTL4, CYB5R3, IL32, IL6ST, IFRD1, RBM38, NKG7, XPO7, BCOR, AP3S2, BMF, WDR49, HHAT, PLPP3, NPAS2, MACC1, JARID2, CABP4, CHSY1, KIRREL1, ADARB1, NECAB2, PDHX, CACNA1C, SNED1, BORCS6, TIMP2, PKNOX2, SLC12A7, NABP1, FOS, CDKAL1, ST3GAL1, ZFPM1, CTR9, C2CD3, DNAJC13, ALDH1L1, SOCS2, RFC2, NFE2L2, ARHGEF3, TRPM2, C1QTNF3, ODAD4, DAZAP2, ERN1, RYBP, ADGRE1, FAT3, FOXJ2, CITED2, LY9, SORL1, DOP1B, CCR2, STARD3, ENTPD7, JAZF1, MSS51, LIMD1, ZNF423, GPR157, NVL, NAA16, RAB7A, SCARB1, ALDH4A1, ABCG1, ZNF689, FRRS1, ALKAL2, TBC1D22A, TARP, MGRN1, EHMT1, PACC1, HDAC4, SLC37A3, EEA1, TPST2, TFDP1, TTC7A, ASXL2, COL1A1, SLCO4A1, HTRA1, FOXP1, ASB1, MANBA, LSM3, SNX11, CSGALNACT1, ROR1, CDC42BPB, PIK3AP1, NDST1, GIT2, CAPN3, PRKAG2, ITGB7, CDH23, ATL3, STARD13, TET1, STRN3, ERG, KLF4, TMEM154, POLE, KBTBD11, SCMH1, PDP1, RAP1GDS1, AMZ1, SEMA4F, ASGR2, SHISAL2A, CTBP1, DMRT1, INPP5F, HSPBAP1, APLP2, OGFOD3, METTL24, MKI67, SMAD3, UBE2V1, PACSIN1, MAPK10, ADCY7, SAMHD1, PLEKHG6, ZDHHC19, NKIRAS2, HTRA3, ZNF474, NOTUM, SERPINF1, BIK, COX4I1, JCAD, SLPI, MAD2L1, TLE1, SP1, MS4A3, GLDC, WDFY1, APBA1, TOP1MT, MMRN2, PGBD5, SCFD2, CRISPLD2, MEF2D, TMEM150B, C7orf33, BCL6, NCKAP1L, UBE2U, SYNPO, HP, ITIH1, ZNFX1, HMGA2, MPIG6B, AHNAK, CRHBP, DOCK9, LIPN, LPAR5, CCDC85C, GRK5, HMGCL, CARD8, STK24, IFNGR2, SDC2, SLC38A12, CHST2, PPP2R5A, KRT17, GPR141, LRFN1, TAF1B, TRIM69, LRIG1, SERINC5, CPVL, RFC3, VGLL4, CCND1, PRSS58, MPZL1, LINGO3, XRCC5, JMJD6, ABLIM1, YIF1A, CUL4A, AVP, SLC6A12, SC5D, ZYG11B, MAPRE3, CDC16, NHSL2, ID2, RERE, CLEC4C, CCL24, MEIS1, TREM1, MBP, CCDC149, ST6GALNAC3, ZMIZ1, NHEJ1, MRPS23, SYNPO2L, OSBPL6, SMAD2, TBC1D1, CALHM1, MARCO, TPM4, UBR4, FBRSL1, PTCRA, DPF1, IRF8, POR, TASP1, CD93, HLF, S100A8, SIK3, PFKP, HMHB1, AMN1, NDUFS2, NCOA2, KIAA1671, RFT1, ZFYVE21, SLFN12L, NRF1, ZNF438, AARSD1, SMAD6, ARL5C, DTNBP1, ITSN1, SULT1C2, BMPR1B, SAMD10, MRPS9, VIM, ENOX1, MTX2, TLR4, MACIR, HRH1, TSPY2, DNASE1L3, HOXB5, MAP3K7CL, TRAF1, KDM4A, CCL21, MAN1A1, MCPH1, SYS1, TRIB1, TBL1XR1, TMEM131L, IFT54, XDH, MYEOV, CCN4, MYO1A, HEXD, PFKFB3, QSOX2, CCL25, FOXO3, RIN2, SND1, N4BP1, C2CD2, ANG, CES1, TRIO, GSTP1, KIAA0232, NRP1, ABHD1, LPIN1, GASK1B, TBC1D4, AK2, SYNJ2, VWA3B, TNS3, XK, KIF21B, FTO, ARRDC5, FXYD1, NGFR, PRKCE, SIRT7, FUT4, SPECC1, ABHD12B, GLCE, TNN, SIK1, DNAJB12, CEP63, ELMO1, PIK3CG, AGO2, CYSLTR2, RADIL, FHIT, LMO2, TRIM34, PLAAT4, SUGCT, MITF, ANKRD28, NEDD9, AAK1, ZBTB7B, CYFIP2, IER3, PCGF5, HAND2, BIN3, TNFRSF8, ASPHD2, ZNF688, HIPK2, TARM1, GNA12, F12, MAN1C1, TTC39C, GRB10, RGS1, XCR1, NCOR2, SPMIP3, XPNPEP1, ANGPT4, GNG4, RPS6KA2, JAM3, THADA, PRPF39, OSBPL5, SEC14L1, ZNF710, CHI3L1, CACHD1, NLRC3, LRMDA, COL25A1, CD300C, RREB1, PSD3, PLXNB2, FAM161A, LANCL2, CYSTM1, CD177, SLCO3A1, MMP17, RIF1, CBFA2T3, SLC1A4, KIF7, HES1, PEPD, COPS6, ACVR2A, MAEA, BANP, DNMT3A, NIPAL1, BRD4, FMNL2, WAS, ERCC8, ASAP2, FXYD2, PDCD1, FXYD3, SH3PXD2B, IL1RN, CHD7, GALNT6, KIF13A, SRSF7, MGLL, HS3ST3B1, PADI3, TOX2, TRAF5, GPR55, MAP7, STK16, RBM23, UVRAG, ZNF791, GAB1, INF2, TREM2, DCANP1, EP400, PLEKHA7, MMD, POLA2, CTDP1, ZNF385A, LITAF, SH3BP4, RCAN3, CD244, FASLG, DTNA, DYSF, BCAR3, WWP2, RNASE1, CCDC93, ETV7, RELT, SSPN, DSE, EPB41L1, CDK6, GRAMD1B, FNDC3A, RTN3, RUNX3, SGPL1, TP53RK, SLC25A28, CA5A, IKBKB, TPCN2, CHCT1, GJB6, FUT7, CHLSN, TXNDC11, PITPNB, PRKRIP1, PHLDB1, SH3BP5, TLE3, ESD, MYCBPAP, EIF1AX, SATB1, FAM107B, ABTB3, DCBLD1, LAPTM4B, H6PD, AVPI1, SLX9, NLRP3, INAVA, AZU1, IFT56, BRD1, CAPN10, S100P, VARS1, ITPRID2, PIWIL2, CRIP3, HLA-DMB, LDHB, B3GNT7, PPIF, LY6H, CCL3, HECA, HOXA7, MCF2L, ZSCAN20, EPDR1, SLAMF7, CD44, HIPK1, PRDM16, MEF2C, BLTP3A, ABHD15, TPM3, PITPNC1, TSBP1, CHST15, DENND1B, PHLPP1, CPEB3, CTSG, STAT3, AKR1C4, MYB, VEGFA, EXOC2, MYH11, ATF7, CHD4, ANKRD22, SORT1, ZNF516, SECISBP2L, IL17RD, GAS7, ESPNL, TAF4, UCK2, AOAH, MAP10, ERP29, OLIG3, NOTCH1, AKAP13, PREP, MAD1L1, ATXN7, RNF212, TRRAP, FAM168A, RBPJ, IGLL1, TIFAB, MKRN1, GPR31, ASPSCR1, MPO, MCOLN2, MYL10, MSANTD1, PRKAR1B, CD300LB, PRKN, CTSZ, B3GNT2, CUX1, SEMA4A, TOMM20, LRRC28, HLX, RAB27A, NPFFR1, CD2AP, RPTOR, TCF7L2, XRCC3, BCL2A1, ARMC8, GCLM, MYCT1, PAOX, PGLYRP4, WHAMM, TSNARE1, TRMT6, MYO1G, AGTRAP, COQ8A, GFOD1, PIWIL4, RNASE7, SRPX2, DIAPH3, SHROOM3, LEKR1, ZSCAN30, SAMD4A, HTR3A, WDR64, RGS17, XPNPEP2, CD36, CDKN1A, RNF144B, CYP2S1, SCAND1, DENND2B, CPM, CAPG, SORCS2, DAB2, HOXB3, FLNB, PDGFRB, CYRIB, DOCK5, SLC29A3, DIAPH1, AGAP1, RFX8, ZBTB46, CSRP3, CCR7, MS4A7, MREG, WDR59, ITPKB, FOXK2, VWF, WDR45B, FILIP1L, PRF1, KSR1, GPR34, PRSS1, LRRFIP1, SSBP3, NCOA4, SLC23A1, IL12A, BMP10, CLSTN1, MRPL46, OSBPL10, AOC2, APBB1, TNXB, AHRR, COL5A1, CSNK1D, SCUBE1, KCNMB2, MEFV, AMOTL2, DLL4, NRSN1, MYL6, CAPN8, SEMA4B, RASSF4, TSPAN16, ACKR1, DENND3, SOCS7, AUP1, EPHA4, ENTPD1, ANKRD44, SYNE1, COL23A1, AGPAT2, CSTA, FCHSD2, ARID1B, TMEM8B, RNASE3, STX5, TBC1D7, RPS6KA4, FAM161B, VPS25, RCBTB2, UBAC2, RGS12, GALNT2, C1orf226, SPAG6, PTPRQ, SCIMP, PDE11A, SCARB2, GPRC5C, MCU, WT1, CEP85L, TMEM63A, NUP160, TRAF6, SIGLEC1, ADGRG3, CD53, TTLL4, RASA3, FGGY, SUSD6, LARP4B, TMEM94, PARD3B, ARHGEF10, KIAA0930, ALOX5AP, MED12L, LRRC8C, RPS6KA1, CTTN, RBMS1, TMEM167A, CLCN1, CFAP43, PRKCQ, SLC43A2, TGFBR3, ZSCAN16, KIFBP, ABR, MED29, CLCN7, STK17A, BPIFB4, PIK3R1, PTGR3, ZFP36L2, NDUFS8, IL27, LILRB4, BCL2, TAF5L, RTN4, TSHR, XCL2, BEGAIN, FYN, PIK3R6, SLC44A3, FCER2, ERC1, MICU2, CRIM1, LBH, ARHGAP25, FBXL6, LMNTD1, CCRL2, ATP6V1B2, FAM114A1, CD248, SV2B, EMB, GMDS, INTS3, PHGR1, EBF1, MPHOSPH9, HMGN4, SSH2, ST3GAL3, ACSL3, ZNF217, PLEKHA6, RNF11, GRN, BRI3, TSGA13, ST14, SBNO2, MAX, S100A7, ARHGAP26, CEP350, PRDM11, STK33, CREB3L1, IL10RA, HOATZ, ITGA6, SNX29, CCR6, GOLGA3, NUGGC, GOLIM4, CCDC88B, ANKRD13A, CD68, PTPRE, NAA25, HCAR2, ARID3A, RUNX2, SHANK2, TSPAN2, DNTT, TP63, ZNF652, NRROS, CDHR5, DHX16, XXYLT1, SLC45A4, PFDN5, PDC, BAHCC1, RNASE9, CDR2, TMEM79, TRABD2A, MAP3K20, MTSS1, TRMT10C, ZFAND3, TUBA4A, IFFO1, SMYD1, OSCAR, NR1D2, KIF20B, NYNRIN, SLC8A1, ZNRF1, SEMA6B, IRF2, TESC, ADK, GPR65, CTSC, MICAL1, PROC, CACNA2D4, RXRA, SQOR, ZFR, MYO1B, CHRNA6, CD101, ECM1, LIME1, CAMK2G, FAM53B, MAP3K1, VPS37C, CELF2, EFNA5
